Gene lists read by software from the paper's tables and supplementary files (Rummagene). Names were converted to human gene symbols, whatever the organism studied; row order is not kept.

Genes (1824): AAMP, AASDHPPT, ABCA1, ABCB11, ABCC4, ABCD3, ABCD4, ABL1, ABL2, ABLIM1, ABLIM2, ABTB1, ACADS, ACADSB, ACBD3, ACER3, ACOT1, ACOT13, ACOT2, ACOT4, ACOT6, ACOT8, ACOX1, ACP6, ACSL1, ACTR10, ACY1, ACYP1, ADA, ADAM10, ADAM12, ADAM15, ADAMTS1, ADAMTS5, ADCK1, ADCY1, ADCY3, ADCY4, ADCY9, ADD3, ADGRA2, ADGRL3, ADK, ADORA2B, ADRA1B, ADRA1D, ADSS2, AEBP1, AFMID, AGFG1, AGFG2, AGPAT2, AGPAT3, AHRR, AK3, AK8, AKIRIN2, AKTIP, ALDH1L2, ALDH3A2, ALDH3B1, ALDH5A1, ALG1, ALOX12B, ALOX5AP, ALPL, AMBP, AMN, AMPD2, AMPH, ANGPT1, ANGPT2, ANGPT4, ANGPTL1, ANGPTL4, ANK2, ANK3, ANKRD2, ANKRD22, ANKRD44, ANKS3, ANP32B, ANPEP, ANTXR1, ANXA1, ANXA2, ANXA3, AP3M1, AP3S2, APBA1, APBA3, APCS, APEX1, APOBEC3C, APOBEC3F, APOBEC3G, APOBEC4, APOC1, APOC2, APOE, APPL2, APRT, AQP4, ARF3, ARG1, ARHGAP15, ARHGAP17, ARHGAP20, ARHGAP21, ARHGAP26, ARHGAP29, ARHGAP35, ARHGAP5, ARHGAP8, ARHGAP9, ARHGEF10, ARHGEF15, ARHGEF28, ARHGEF4, ARID1A, ARID1B, ARID3B, ARL15, ARL4A, ARPC2, ARPC4, ARPC5, ARPC5L, ART1, ART3, ART5, ASAP1, ASAP2, ASB2, ASB3, ASIC1, ASIC2, ATG16L1, ATG7, ATP10B, ATP10D, ATP1A3, ATP1B2, ATP1B3, ATP2B2, ATP2C2, ATP5F1B, ATP5F1D, ATP5F1E, ATP5MK, ATP6V0A2, ATP6V0A4, ATP6V0E1, ATP6V1E1, ATP6V1F, ATP7B, ATP8A2, ATP9B, ATR, ATXN1, AUH, AVP, AVPI1, B4GALT3, BAD, BAG3, BAHCC1, BAZ2A, BBC3, BCAM, BCAR3, BCAT1, BCL6, BCL9, BCL9L, BCS1L, BEND7, BHLHE40, BHMT2, BICD1, BICD2, BICRA, BIRC5, BIRC6, BLVRB, BMP1, BMP3, BMP6, BMPR1B, BOLL, BOP1, BRAF, BRAT1, BRCA2, BRF2, BRPF1, BSCL2, BTBD3, BTBD8, BUB1, BUB1B, C10orf62, C10orf90, C1QBP, C1QTNF1, C3, C5, C6orf62, C7, CAB39L, CABIN1, CABLES1, CACHD1, CACNA1A, CACNA1B, CACNA1C, CACNB1, CACNG3, CACTIN, CAMK1, CAMK1D, CAMK2B, CAMK4, CAMLG, CAMP, CANT1, CAPN1, CAPN5, CAPZA1, CARS1, CASP9, CBX7, CCDC134, CCDC136, CCDC90B, CCL17, CCN4, CCNC, CCND2, CD101, CD1A, CD22, CD300E, CD300LF, CD320, CD38, CD5, CD53, CD72, CD79B, CD84, CDC14A, CDC25A, CDC37L1, CDC40, CDC42BPB, CDH13, CDH17, CDH23, CDK19, CDK3, CDK6, CDS2, CDT1, CDYL, CEACAM8, CEBPZ, CENPO, CENPU, CENPV, CEP162, CEP70, CGN, CHAT, CHCHD4, CHD4, CHD9, CHEK1, CHKA, CHMP7, CHN1, CHRM5, CHRNA1, CHRNA4, CHRNE, CHST11, CIAPIN1, CIB2, CIC, CIDEB, CIITA, CIP2A, CIRBP, CKS1B, CLC, CLGN, CLIC5, CLK3, CLN3, CLNK, CLOCK, CLPB, CLPS, CLTCL1, CNOT2, CNOT9, CNR1, CNTN1, CNTN4, CNTN5, CNTNAP2, COBL, COG1, COG8, COL14A1, COL20A1, COL23A1, COL4A1, COL4A2, COL4A3, COL5A1, COL5A3, COL6A1, COL9A1, COL9A3, COMMD4, COMMD7, COMMD8, COMT, COQ9, CORO2A, CORT, COX5B, CPNE6, CPOX, CPVL, CRABP2, CRADD, CREB1, CRX, CRYBA4, CRYBB1, CRYGC, CSF2RB, CSGALNACT2, CSH2, CSK, CSNK2A1, CST1, CST3, CST4, CSTB, CTBP1, CTBP2, CTNNA2, CTNNA3, CTNNAL1, CTNNBL1, CTNND2, CTSA, CTSD, CTSH, CTTN, CUL1, CXCL1, CXCL10, CXCL11, CXCL3, CXCL9, CXCR5, CYC1, CYP19A1, CYP1A2, CYP21A2, CYP2B6, CYP2D6, CYP4A22, CYP4F11, CYP4F2, CYP4X1, CYP4Z1, CYTH3, CYTIP, DAB1, DAB2, DAPK2, DBF4, DBI, DCAF11, DCXR, DDI1, DDIT3, DDN, DDX20, DDX21, DDX46, DDX50, DEDD, DEDD2, DENND4A, DERL1, DERL2, DES, DEXI, DFFA, DGAT1, DGKB, DGKD, DGKG, DHRS1, DISC1, DLC1, DLG2, DLGAP1, DLL1, DMGDH, DMPK, DMTF1, DMWD, DNAJC4, DNASE1L2, DNM1L, DNM3, DNMT3B, DNPEP, DOCK1, DOCK2, DOCK4, DOCK5, DOK4, DOK5, DOK6, DPAGT1, DPP4, DPP6, DPPA2, DPPA4, DRC9, DRD1, DRD2, DSCAM, DTL, DUOX1, DUOX2, DUSP1, DUSP23, DUT, DYNC2H1, DYSF, DZIP3, E4F1, ECH1, ECHS1, ECI1, EDARADD, EDC3, EEA1, EEF1A2, EEF1D, EEF2KMT, EFNA2, EFNA3, EFNA4, EFNA5, EFNB2, EFNB3, EGF, EGFL7, EHD2, EHD3, EI24, EID1, EIF1, EIF2B2, EIF2B4, EIF3H, ELAC2, ELAVL4, ELK3, ELMO1, ELMOD2, ELN, ELP1, EME2, EMILIN2, EML1, ENO3, ENTPD3, ENTPD8, ENY2, EPAS1, EPB41L2, EPHB2, EPN1, EPS8L1, ERC1, ERC2, ERCC6, EREG, ERF, ERLEC1, ESPL1, ESRRA, ESRRB, ESRRG, ETHE1, ETNK1, ETV3, ETV6, EVI5, EVPL, EXOC3, EXOSC1, EXOSC2, EXOSC4, EXT1, EXTL1, EYA2, EYA3, EZR, F12, F13A1, F2RL1, F3, FAABTP, FABP1, FAM120B, FAM50B, FANCF, FANK1, FARS2, FASN, FASTKD5, FAU, FBN2, FBP1, FBP2, FBXO2, FBXO24, FBXO44, FBXO6, FBXW4, FCAR, FCSK, FECH, FERMT3, FEZ1, FFAR1, FFAR2, FGD4, FGD6, FGF12, FGF6, FGFR2, FGFR4, FH, FIP1L1, FKBP2, FLAD1, FLII, FLNC, FLT4, FMNL2, FN1, FN3K, FN3KRP, FOXH1, FOXL2, FRMD6, FRS3, FSIP1, FUT9, FXR1, FYN, GABRB2, GABRG2, GADD45A, GALNT17, GALNT8, GAS2, GAS7, GAST, GATA4, GCH1, GCK, GCN1, GCNT1, GDAP1, GDF7, GEM, GFI1, GFRA1, GFUS, GGA3, GGNBP2, GGPS1, GH2, GIPC3, GLI1, GLI3, GLIS3, GLOD4, GLP1R, GLUD1, GLYAT, GMDS, GNA12, GNA14, GNAI3, GNAL, GNG11, GNG12, GNG3, GNG7, GNMT, GOLGA1, GOLGA4, GOLGB1, GOSR1, GP1BA, GPAA1, GPC1, GPD1, GPLD1, GPR108, GPR151, GPR158, GPR183, GPS1, GPT, GPX5, GPX6, GREM2, GRIA1, GRIA4, GRID1, GRIK3, GRIK4, GRIK5, GRIN2B, GRIP1, GRK3, GRM3, GRM7, GRP, GSC2, GSK3A, GSTA2, GSTM2, GSTM4, GTF3A, GTF3C2, GUCY1B1, GYPC, GYS2, H2AX, HABP2, HAMP, HAP1, HAS3, HASPIN, HAVCR1, HBA1, HBA2, HBZ, HCLS1, HDAC9, HDGF, HELZ, HERC2, HERC5, HERC6, HES4, HEXD, HEXIM2, HEY1, HGF, HHEX, HHIP, HIC2, HIPK2, HIVEP3, HMBS, HMGB1, HNRNPH1, HNRNPL, HOPX, HOXA10, HOXA5, HOXA9, HOXD11, HOXD12, HOXD13, HOXD4, HPCAL1, HPS4, HR, HRC, HRH2, HRK, HRNR, HS1BP3, HSD11B1, HSD3B2, HSF1, HSF2BP, HSP90AA1, HSP90AB1, HSPB1, HSPG2, HUNK, HYOU1, IARS1, IBTK, IDH3A, IDH3B, IDUA, IER3IP1, IFI27, IFNGR2, IFNL1, IFNLR1, IFT140, IFT27, IFT38, IGF2, IGF2R, IGFBP4, IGSF21, IKZF5, IL11, IL13, IL1RAP, IL20RA, IL21R, IL22RA1, IL27, IL4, IL4R, IL5, IL6, IL6R, ILF2, IMMT, INA, INCENP, ING4, INHBC, INHBE, INO80C, INS, IRAG2, IRF2BP2, IRF6, IRF9, ISG20L2, ISL1, ITGA1, ITGA2, ITGA4, ITGA6, ITGA8, ITGAD, ITGAE, ITGAX, ITGB1, ITPR3, ITPRID2, JAK2, JAKMIP1, JPH2, JPH3, JUN, JUP, KANK1, KANSL1, KAT6B, KATNAL1, KATNBL1, KCNC2, KCND2, KCND3, KCNH1, KCNH5, KCNIP1, KCNIP3, KCNIP4, KCNJ10, KCNJ16, KCNJ2, KCNJ3, KCNJ6, KCNK9, KCNMA1, KCNMB1, KCNN4, KCNQ1, KCNQ2, KCNQ3, KCNV2, KDM8, KEL, KIAA0319, KIAA1217, KIF15, KIF1A, KIF1B, KIF26A, KIF3A, KIF6, KIFBP, KIFC2, KIR2DL4, KIR2DS4, KIR3DL2, KIRREL1, KIRREL3, KLF10, KLF2, KLHL1, KLHL17, KLK10, KLK6, KLK7, KLRD1, KMO, KMT5A, KMT5C, KREMEN1, KRT18, KRT8, KSR2, KYNU, LAPTM4B, LAPTM5, LASP1, LCN1, LDLRAP1, LFNG, LGALS3BP, LGALS4, LHX2, LIMK1, LIN7B, LIPC, LLGL1, LMAN1, LMO2, LMO7, LNX1, LNX2, LOXL1, LPIN1, LRCH4, LRP12, LRP2, LRP8, LRR1, LRRC14, LRRC18, LRRC3, LRRC7, LRRFIP2, LSAMP, LSM11, LSM3, LSR, LTB4R, LTBP1, LTBP3, LUC7L, LUC7L2, LYAR, LYL1, LYN, LZTS2, MACF1, MAD2L2, MAEA, MAF1, MAG, MAGI2, MAGI3, MAML2, MAN1A2, MAP2, MAP3K4, MAP3K5, MAP4K3, MAPK1, MAPK10, MAPK13, MAPK14, MAPK8IP3, MAPK9, MAPRE1, MAPT, MARS2, MATK, MATN1, MBD5, MC1R, MC2R, MC3R, MCPH1, MED12L, MED23, MED27, MED29, MEF2B, MELK, MEOX1, MEOX2, MET, METAP2, MGAT2, MGAT5, MGLL, MGMT, MGRN1, MIEF2, MIF4GD, MINK1, MIS12, MKNK1, MLH3, MLN, MLST8, MMAA, MMP11, MMP13, MMP16, MMP26, MMP7, MMP9, MMS19, MNT, MOCS2, MORF4L1, MOV10, MPC1, MPDZ, MPP7, MRE11, MRGPRX2, MRM3, MRPL24, MRPL36, MRPL37, MRPL43, MRPL49, MRPS34, MRPS6, MRPS7, MSH2, MSR1, MSX2, MTF2, MTG1, MTHFD1L, MTOR, MTUS1, MTUS2, MXI1, MYB, MYEF2, MYG1, MYH4, MYH8, MYL7, MYLK, MYO16, MYO18B, MYO1D, MYO5B, MYO7A, MYOM1, MYOZ3, MYPN, MYRIP, NAA16, NAGA, NAGPA, NANS, NAP1L1, NAP1L4, NAPA, NAPG, NARS1, NAT9, NAV2, NBEA, NBPF3, NCAN, NCF2, NCF4, NCOA1, NCOA2, NCOA5, NCOA7, NCOR1, NCR1, NCSTN, NDFIP2, NDRG1, NDRG2, NDUFA6, NDUFA7, NDUFS6, NDUFS8, NDUFV3, NEIL2, NEK11, NEK3, NEK9, NELFCD, NELL1, NELL2, NET1, NEU3, NEURL2, NFASC, NFATC1, NFIA, NFIB, NFIX, NFKBIZ, NGF, NHEJ1, NHERF1, NHLH1, NIP7, NIPBL, NIPSNAP3A, NKTR, NLRP1, NMB, NME3, NOC2L, NOL8, NOP53, NOP56, NOS2, NOSTRIN, NOTCH1, NOTCH3, NOX4, NOXA1, NPAS1, NPAS2, NPAS4, NPR1, NR0B2, NR2C1, NR2F2, NR3C2, NR4A3, NR5A2, NRAS, NRG3, NRIP1, NRL, NRXN3, NSMF, NSUN2, NT5M, NTN1, NTN4, NTNG2, NTRK1, NTRK3, NUAK1, NUBP2, NUDC, NUDCD1, NUDT5, NUDT6, NUP107, NUP188, NUP85, NUP88, NUP98, NUPR1, NXN, OAZ2, OBP2A, OCIAD1, ODC1, OGFR, OGG1, OGN, OLA1, OLFM3, OMP, OPA1, OPLAH, OPRL1, OPTC, OR10H4, OR10Q1, OR1D2, OR1D4, OR1D5, OR1G1, OR1L4, OR1S1, OR1S2, OR2AK2, OR2L8, OR2S2, OR2Z1, OR4D1, OR4D2, OR4D5, OR4S1, OR51B4, OR51B5, OR51B6, OR51F2, OR51S1, OR52I1, OR52I2, OR52L1, OR52M1, OR52R1, OR56A3, OR5F1, OR6K3, OR6K6, OR6N1, OR6N2, OR6Q1, OR6T1, OR7C2, OR8D4, OR9Q1, OR9Q2, ORAI1, ORC3, ORC4, ORM1, OSBPL3, OSBPL9, OSGEP, OSTF1, OTOF, OXA1L, P2RX7, P2RY12, P4HA2, PAEP, PAG1, PAK1, PAK4, PAK6, PALM2AKAP2, PANK2, PAOX, PAPPA, PAPSS1, PARD6G, PARP1, PARP3, PAX3, PBX1, PBXIP1, PCBP3, PCBP4, PCDHA10, PCDHA11, PCDHA12, PCDHA8, PCDHA9, PCDHB5, PCGF6, PCIF1, PCK2, PCLO, PCNA, PCNX1, PCOLCE, PCSK5, PCSK7, PCSK9, PDCD11, PDCD1LG2, PDCL2, PDE1B, PDE3A, PDE6C, PDGFD, PDGFRA, PDLIM5, PEBP1, PECR, PELO, PEX1, PEX14, PEX5, PEX6, PFDN5, PFN1, PGAM1, PGD, PGM2, PGM3, PGR, PHACTR1, PHACTR2, PHF14, PHF2, PHF20L1, PHLDA1, PI4K2A, PIAS1, PIGC, PIGL, PIGY, PIK3AP1, PIK3CG, PIP5K1C, PKIG, PKNOX2, PKP2, PLAAT4, PLAGL1, PLAUR, PLB1, PLCB2, PLCB3, PLCB4, PLCD4, PLEKHG2, PLIN3, PLPP3, PLS1, PLTP, PLXDC1, PML, PMVK, PNISR, PNN, PODXL2, POLD2, POLE2, POLG, POLL, POLR1A, POLR1C, POLR1D, POLR2C, POLR2J, POP1, PPA1, PPFIA1, PPFIA2, PPFIA3, PPHLN1, PPID, PPIH, PPIL1, PPM1G, PPM1J, PPOX, PPP1R12C, PPP1R16A, PPP1R1A, PPP1R8, PPP2R2C, PPP4R4, PRCC, PRDM13, PRDM14, PRDM5, PRELP, PRH2, PRICKLE1, PRKAB2, PRKAG1, PRKCB, PRKD3, PRKG2, PRKN, PRL, PRLR, PRND, PRNP, PRPF40B, PRPF6, PRPSAP1, PRRX1, PSMA3, PSMA6, PSMB6, PSMB7, PSMC3, PSME1, PSME2, PSPC1, PTCD3, PTGER2, PTGES2, PTGFRN, PTHLH, PTK2, PTPN1, PTPN12, PTPRB, PTPRF, PTPRG, PTPRH, PTPRK, PTPRM, PTPRN, PTPRN2, PTPRT, PTX3, PYCARD, PYCR3, PYGO2, QKI, QPCTL, QTGAL, RAB11A, RAB11FIP1, RAB11FIP4, RAB35, RAB37, RAB3C, RAB5IF, RABAC1, RABEP1, RABGAP1L, RABGGTA, RAC2, RAC3, RAD9B, RALGPS2, RALYL, RAN, RANGRF, RAP1GAP, RAPGEF2, RASGEF1C, RASL12, RAX, RAX2, RB1CC1, RBFOX1, RBL2, RBP4, RCAN3, RCC2, RDH8, RECK, RECQL4, RET, RETREG2, RFC3, RFC5, RFK, RGL1, RGMA, RGS12, RGS13, RGS16, RGS19, RGS4, RGS7, RGS9, RHAG, RHEBL1, RHOB, RHOC, RHOH, RHOT2, RIDA, RILPL2, RIMS1, RIN3, RIPK1, RIPK2, RIPK3, RIT2, RNASEL, RNF103, RNF144A, RNF144B, RNF167, RNF25, RNF31, RNPS1, ROPN1L, ROR1, ROR2, RORA, RPH3A, RPL14, RPL23, RPL24, RPL28, RPL29, RPL35, RPL35A, RPL36AL, RPRD1B, RPS16, RPS25, RPS28, RPS29, RPS6, RPS6KA5, RPS6KC1, RRAGA, RRP1B, RRP9, RSBN1L, RTN3, RTN4, RTN4R, RUFY1, RYBP, RYR2, RYR3, S100A1, S100A13, S100Z, SAE1, SAG, SALL1, SAMD4A, SAMD4B, SAP30L, SARDH, SCAMP2, SCHIP1, SCN3A, SCN4A, SCN4B, SCNN1A, SCOC, SCYL1, SDAD1, SDCCAG8, SDK1, SEC11A, SEC14L1, SEC24A, SEC61A2, SECISBP2, SELENOP, SEMA3E, SEMA4G, SERPINB1, SERPINB12, SERPINB13, SERPINB8, SERPINB9, SETDB2, SF3B5, SFN, SGCG, SGCZ, SGF29, SGMS1, SGSM2, SH2B2, SH2D2A, SH2D3A, SH3BGR, SH3GL2, SH3GL3, SH3GLB2, SH3RF3, SHARPIN, SHC1, SHC2, SHC4, SHE, SHF, SHMT1, SHQ1, SHTN1, SIPA1L1, SIPA1L3, SIX5, SLA, SLA2, SLAMF1, SLAMF6, SLC12A1, SLC16A1, SLC18A3, SLC1A3, SLC1A4, SLC1A6, SLC23A3, SLC25A1, SLC25A11, SLC26A8, SLC31A2, SLC33A2, SLC34A1, SLC6A2, SLC6A5, SLC7A7, SLC9A2, SLCO1A2, SLCO3A1, SLIT3, SLX4, SMAD3, SMARCB1, SMARCD1, SMCR8, SMG7, SMNDC1, SMOX, SMPDL3A, SMYD1, SMYD3, SNAPIN, SNCA, SNRNP70, SNRPB, SNTB2, SNTG1, SNX17, SNX19, SOFU1, SOHLH2, SORBS1, SORBS2, SORBS3, SORCS1, SORCS3, SORL1, SOX18, SOX5, SP4, SP5, SPCS2, SPIN1, SPINK1, SPINT1, SPMAP2, SPPL2A, SPRN, SPRY4, SPTBN1, SPTBN4, SPTLC1, SPTLC2, SRCIN1, SRD5A1, SREBF1, SRP54, SRPK1, SRSF5, SSBP3, SSTR2, SSTR3, SSX2IP, ST3GAL4, ST6GAL1, ST7, STAB2, STAM, STAM2, STIM2, STIP1, STK11, STK33, STK36, STMN1, STOML1, STRBP, STRN, STT3A, STT3B, STUB1, STX12, STX18, STX7, STX8, SUDS3, SULT1A1, SULT1A2, SULT2A1, SUMO2, SUPT5H, SUSD1, SYK, SYMPK, SYNJ2, SYNJ2BP, SYT13, SYT2, SYT5, SYTL3, SYVN1, TACC2, TADA3, TAF3, TAF5, TAF7, TAF8, TAGLN, TANC1, TANGO6, TAOK3, TARS1, TAX1BP3, TBC1D1, TBC1D4, TBC1D7, TBCD, TBCE, TBX21, TBX3, TBXA2R, TCEA2, TCERG1, TCF25, TCF4, TCF7L2, TCFL5, TCIRG1, TCL1A, TCL1B, TDP2, TELO2, TENT5C, TERF2, TESK1, TFCP2, TFDP2, TG, TGM1, TH, THBS1, TIMM50, TIPARP, TJAP1, TJP3, TK1, TLE2, TLE5, TM4SF1, TM7SF2, TMED10, TMEM25, TMEM43, TMEM67, TNFAIP6, TNFRSF10A, TNFRSF1A, TNFSF14, TNIP3, TNNI3, TNNI3K, TNNT1, TNPO1, TNS1, TOMM40, TONSL, TOP2A, TOP3A, TP53, TP53INP1, TP73, TPM3, TPST2, TRA2A, TRAF1, TRAF3, TRAF3IP3, TRAFD1, TRAPPC2L, TRAPPC4, TRAPPC6B, TRERF1, TRHDE, TRIM24, TRIM54, TRIM63, TRIM65, TRIP10, TRIP13, TRIT1, TRMT1, TRPM2, TRPT1, TRPV1, TRPV2, TSPOAP1, TTC12, TTC17, TTC27, TTI1, TTPAL, TUBB1, TUBB3, TUFT1, TXNDC5, TXNRD2, U2AF1, U2AF2, UBB, UBE2D3, UBE2J1, UBE2S, UBR5, UBTD1, UCHL1, UCN, UCN3, UCP1, UGCG, UNC13B, UQCC2, USF2, USP15, USP18, USP21, USP22, USP42, USP44, USP48, USP8, UST, UTP4, UTP6, VAV1, VAV2, VCL, VDR, VEGFB, VEPH1, VGLL4, VIM, VPREB3, VPS11, VPS18, VPS28, VPS29, VPS37C, VPS4A, VSTM2L, VSX2, VTCN1, VTI1A, VWF, WASF1, WDR20, WDR24, WDR4, WDR7, WFS1, WNT1, WNT2B, WNT7B, WSB2, XAF1, XPA, XPC, XPO4, XRCC1, XRCC4, XRCC5, XYLT1, YARS2, YIPF3, YKT6, YLPM1, YWHAB, YWHAG, YWHAH, ZBTB11, ZBTB16, ZBTB7B, ZC2HC1C, ZC3HAV1, ZDHHC16, ZEB2, ZFHX3, ZFP36, ZFPL1, ZFTRAF1, ZFYVE16, ZHX2, ZHX3, ZIC1, ZIC4, ZMIZ1, ZMYM6, ZMYND8, ZNF106, ZNF142, ZNF143, ZNF197, ZNF207, ZNF219, ZNF239, ZNF287, ZNF335, ZNF337, ZNF33B, ZNF346, ZNF35, ZNF354A, ZNF417, ZNF502, ZNF513, ZNF609, ZNF644, ZNF70, ZNF804A, ZNF83, ZNHIT2, ZNHIT3, ZNRF3, ZP4, ZSWIM7
Column: 12263_2014_408_MOESM3_ESM.xlsx-S3_metPC1_Genes_Annotate-Unnamed_0; 12263_2014_408_MOESM3_ESM.xlsx-S3_metPC1_Genes_Annotate-Unnamed_10
Caption: Genewise analysis of SNPs associated with met_PC1 (Figure 6) (XLSX 425 kb)

Genes (1567): ABAT, ABCA1, ABCB4, ABCC4, ABCD3, ABI3BP, ABL1, ABL2, ABLIM2, ABR, ACADS, ACADSB, ACAN, ACE, ACER2, ACLY, ACOT7, ACOX3, ACP6, ACSL1, ACTR10, ACTR5, ACY3, ADA, ADAM10, ADAM12, ADAMTS1, ADAMTS5, ADCY10, ADCY2, ADCY3, ADCY9, ADCYAP1R1, ADGRA3, ADGRB3, ADGRL2, ADGRL3, ADK, ADORA2B, ADRA1A, ADRA1B, ADRA1D, ADRB2, AFAP1L2, AFP, AGAP1, AGFG1, AGPAT2, AGPAT3, AHRR, AK3, AKAP6, AKIRIN2, AKNA, AKT2, AKT3, AKTIP, ALDH1L2, ALDH3B1, ALDH4A1, ALK, ALOX12B, ALPL, ALS2, AMBP, AMN, AMOT, AMOTL1, ANGPT1, ANGPT4, ANK1, ANK2, ANK3, ANKRD12, ANKRD44, ANKS1A, ANKS1B, ANKS3, ANTXR1, ANXA2, ANXA3, APBB1IP, APCS, APOBEC3C, APOC2, APP, APPL2, APRT, AQP4, ARFGEF2, ARHGAP15, ARHGAP17, ARHGAP20, ARHGAP24, ARHGAP26, ARHGAP29, ARHGAP31, ARHGAP4, ARHGAP5, ARHGAP8, ARHGAP9, ARHGEF10L, ARHGEF11, ARHGEF15, ARHGEF18, ARHGEF28, ARHGEF3, ARHGEF4, ARID1A, ARID1B, ARID3B, ARL15, ARNT2, ARRB1, ASAP1, ASAP2, ASB13, ASB3, ASIC2, ATE1, ATG7, ATP10B, ATP10D, ATP2B2, ATP2C2, ATP6V0A2, ATP6V0A4, ATP6V0E1, ATP8A2, ATP9B, ATRNL1, ATXN1, AUH, AVEN, AVPR2, BAALC, BAHCC1, BCAR3, BCAS1, BCAT1, BCKDHB, BCL2L13, BCL2L14, BCL9, BCO1, BCR, BEND7, BHLHE40, BICD1, BICD2, BIN3, BLOC1S6, BMAL1, BMP1, BMP3, BMP6, BMPER, BMPR1B, BMPR2, BNC2, BOP1, BRCA2, BRPF1, BSCL2, BSPRY, BTBD3, BTBD8, BTC, BZW2, C3, C5, C7, C9, CABIN1, CABLES1, CACHD1, CACNA1A, CACNA1C, CACNA1D, CACNA1S, CACNA2D3, CACNB2, CACNB4, CACNG3, CADPS, CAMK1D, CAMK4, CANT1, CAPN1, CAPN3, CAPN5, CAPZA1, CARD11, CASP9, CBS, CCAR2, CCDC134, CCN5, CCND2, CCND3, CD1A, CD226, CD300E, CD320, CD38, CD44, CD5, CD53, CD84, CD99, CDC14A, CDH12, CDH13, CDH17, CDH23, CDH4, CDH6, CDH7, CDK14, CDK19, CDK6, CDK7, CDKL1, CDKL2, CDT1, CDYL, CEACAM5, CEACAM8, CELF2, CELF4, CENPO, CEP43, CEP70, CFD, CFDP1, CGN, CGNL1, CHAT, CHCHD3, CHMP7, CHN1, CHN2, CHRM2, CHRM3, CHRM5, CHRNA2, CHRNE, CHST11, CHTF8, CIITA, CIP2A, CIRBP, CIRSR, CKS1B, CLC, CLIC5, CLN3, CLNK, CLOCK, CLPB, CLPP, CLTCL1, CLYBL, CMKLR1, CNKSR3, CNOT6, CNR1, CNTN1, CNTN4, CNTN5, CNTNAP2, CNTNAP4, COBL, COL13A1, COL14A1, COL17A1, COL23A1, COL26A1, COL4A1, COL4A2, COL4A5, COL5A1, COL5A3, COL6A1, COL9A1, COMT, COQ6, COQ9, CORO2A, CPE, CPEB1, CPN1, CPOX, CPVL, CPXM2, CR1, CRADD, CRB1, CREB3L2, CRMP1, CSF2RB, CSK, CSMD1, CSN1S1, CSNK2A1, CST1, CST3, CTBP1, CTNNA2, CTNNA3, CTNNAL1, CTNNBL1, CTNND2, CTSA, CTTN, CUBN, CUL3, CUL4B, CUX1, CXCL3, CXCR5, CYP19A1, CYP2B6, CYP2C19, CYP2E1, CYP4F11, CYP4X1, CYTH3, DAB1, DAB2, DAB2IP, DACH1, DAPK1, DBF4, DCAF11, DCLRE1C, DCTN4, DDN, DDX21, DDX24, DDX46, DDX50, DENND4A, DERL1, DES, DGKB, DGKG, DGKH, DGKI, DIAPH2, DISC1, DKK2, DLC1, DLG2, DLGAP1, DLGAP2, DLX3, DMD, DMGDH, DMRT1, DMTN, DNAH5, DNAJC6, DNASE1, DNER, DNM3, DNMT3B, DOCK1, DOCK10, DOCK2, DOCK4, DOCK5, DOK5, DOK6, DPF3, DPP10, DPP6, DPP8, DPT, DPYD, DPYS, DPYSL5, DRC9, DRD2, DSC3, DSCAM, DSCAML1, DSE, DTL, DUOX1, DUS2, DUSP1, DUSP23, DYNC2H1, DYSF, DZIP3, ECH1, EDA, EDARADD, EDIL3, EED, EFNA3, EFNA5, EFNB2, EGF, EGFR, EHD2, EHD3, EI24, EIF2AK4, EIF3A, ELAC2, ELF3, ELK3, ELMO1, ELMOD2, ELN, EMILIN2, EML1, ENOX1, ENPP1, ENTPD3, EPAS1, EPHA4, EPHA8, EPHB1, EPHB2, EPHB4, EPS8L3, ERBB4, ERC1, ERC2, ERCC6, ERG, ESPL1, ESR1, ESRRB, ESRRG, ETHE1, ETS1, ETV3, ETV6, EVA1A, EVPL, EXD3, EXOC2, EXOC4, EXOSC1, EXOSC10, EXPH5, EXT1, EYA2, EYA3, F13A1, F13B, F2RL1, F3, FAABTP, FAF1, FAM107B, FANCI, FANK1, FARS2, FAT1, FBN2, FBP2, FBXL19, FBXO31, FBXO7, FBXW11, FBXW4, FCHSD2, FDFT1, FECH, FEZ1, FFAR2, FGD4, FGD6, FGF1, FGF12, FGF2, FGFR2, FHIT, FILIP1, FLNC, FLT1, FLT3, FMNL2, FN1, FN3KRP, FOXN3, FOXP1, FOXP4, FREM1, FRMD4A, FRMD6, FRMPD4, FRS3, FSHR, FTCD, FUS, FXR1, FYB1, FYN, GAB3, GABBR2, GABRB2, GABRG2, GALNT10, GALNT13, GALNT17, GALNT18, GALNT2, GALNT8, GAP43, GAS2, GAS7, GATA4, GBE1, GBGT1, GCH1, GCK, GCNT1, GDAP1, GEM, GFI1, GFRA1, GJA8, GLB1, GLI1, GLI3, GLIS3, GLP1R, GLUD1, GLYAT, GMDS, GNA11, GNA12, GNA14, GNAL, GNG12, GNG2, GOLGA4, GOLGB1, GOSR1, GP1BA, GPC1, GPC3, GPC4, GPLD1, GPR108, GPR158, GPR63, GPX5, GRB14, GRIA1, GRIA4, GRID1, GRID2, GRIK2, GRIK3, GRIK4, GRIN2A, GRIN2B, GRIN3B, GRIP1, GRM3, GRM5, GRM7, GSE1, GSTA2, GUCY1A2, H6PD, HABP2, HAP1, HDAC3, HDAC4, HDAC7, HDAC9, HECW1, HECW2, HELZ, HERC2, HERC5, HEY1, HEYL, HGF, HHEX, HIPK2, HIVEP3, HLCS, HMGB1, HNRNPH1, HNRNPL, HOXA9, HOXB9, HOXD11, HPCAL1, HRC, HRH2, HRK, HS1BP3, HSD17B12, HSD17B2, HSD17B3, HSF2BP, HSP90AB1, HSP90B1, HSPBAP1, HTR2A, HYOU1, IARS1, ICA1, IFNGR1, IFNGR2, IFNLR1, IFT140, IFT27, IFT38, IFT80, IFT88, IGDCC3, IGF2, IGF2R, IGFBP7, IGSF21, IHH, IL11, IL1R1, IL1RAP, IL1RAPL1, IL36R, IL4R, IL6, IL7, IMMT, INCENP, INO80, INO80C, INPP4B, INPP5D, IPCEF1, IRAG1, IRAG2, IRF2BP2, ITGA11, ITGA2, ITGA3, ITGA8, ITGAE, ITGAX, ITGB1, ITGB2, ITPR1, ITPR3, ITSN1, IVD, JAK2, JAKMIP1, JPH2, JPH3, JUN, KALRN, KANK1, KAT6B, KATNAL1, KATNAL2, KATNB1, KCNAB1, KCNB2, KCNC1, KCNC2, KCND2, KCND3, KCNH1, KCNH5, KCNIP1, KCNIP3, KCNIP4, KCNJ15, KCNJ16, KCNJ3, KCNJ6, KCNK9, KCNMA1, KCNN4, KCNQ1, KCNQ2, KCNQ3, KCNQ4, KCNQ5, KDM6A, KDM8, KHDRBS2, KIAA0319, KIAA1217, KIF15, KIF1A, KIF1B, KIF26A, KIF3A, KIF6, KIFBP, KIRREL1, KIRREL3, KLF12, KLF2, KLHL1, KLHL17, KLHL3, KLK10, KLRD1, KMO, KNG1, KRAS, KRT18, KSR2, L3MBTL3, LAMA1, LAMA2, LAMC3, LAPTM4B, LAPTM5, LARGE1, LDB2, LDLR, LEPR, LFNG, LGALS8, LHPP, LHX2, LIG1, LIMK1, LIPC, LIPE, LLGL2, LMAN1, LMO2, LMO7, LMX1A, LNX1, LNX2, LOXL1, LPIN1, LPP, LRBA, LRP12, LRP1B, LRP8, LRRC7, LRRC8D, LSAMP, LSM14B, LSR, LTBP1, LTBP2, LUC7L, LUC7L2, MACROD1, MAD1L1, MAEA, MAGI1, MAGI2, MAML2, MAN1A2, MAN1C1, MAP1B, MAP2, MAP2K5, MAP3K15, MAP3K20, MAP3K4, MAP3K5, MAP3K8, MAP4K3, MAPK1, MAPK10, MAPK8IP3, MAPK9, MARK3, MARS2, MAST4, MATN2, MAVS, MBD5, MBTPS1, MC2R, MCF2, MCF2L, MCM3, MCM3AP, MCPH1, MCTS1, MCUB, MDN1, ME3, MEAF6, MECOM, MED12L, MED27, MEF2A, MEGF10, MEGF11, MEIS2, MELK, MEOX2, MET, MGA, MGAT2, MGAT5, MGLL, MGMT, MICAL3, MINK1, MKKS, MKLN1, MKRN1, MLH3, MLN, MLYCD, MMAA, MMP13, MMP16, MMP20, MMP7, MMRN1, MMS19, MN1, MNAT1, MOB3B, MORF4L1, MOV10, MPDZ, MPO, MPP7, MRE11, MRPL49, MRPS6, MSH2, MSI2, MSMO1, MSX2, MTAP, MTCL1, MTHFD1L, MTUS1, MTUS2, MUC12, MUC5AC, MX1, MYB, MYH11, MYH13, MYH14, MYL12A, MYLK, MYO10, MYO16, MYO18B, MYO1B, MYO1D, MYO5B, MYO7A, MYOM1, MYOM2, MYOZ2, MYPN, MYRIP, NAA16, NAGA, NAP1L1, NAP1L4, NAPA, NAPG, NARF, NAT1, NAT2, NAV2, NAV3, NBAS, NBEA, NCAM2, NCF2, NCKAP5, NCOA2, NCOA6, NCOA7, NDFIP2, NDRG1, NDUFA6, NDUFA7, NDUFA9, NDUFV2, NDUFV3, NEBL, NECTIN2, NEDD4L, NEK11, NELL1, NELL2, NEO1, NEURL1, NEURL2, NFASC, NFATC1, NFATC2, NFIA, NFIB, NHEJ1, NHERF1, NIN, NIP7, NKD2, NLRP4, NMB, NOC2L, NOL4, NOS1AP, NOS2, NOSTRIN, NOTCH2, NOTCH3, NOX4, NOXA1, NPAS1, NPAS2, NR0B2, NR3C2, NR4A3, NRAP, NRG1, NRG2, NRG3, NRG4, NRP1, NRXN1, NRXN3, NSDHL, NSMAF, NTN1, NTN4, NTNG2, NTRK3, NUAK1, NUDC, NUDCD1, NUDT5, NUP107, NUP188, NUP205, NUP85, NUP98, NUPR1, NXN, NXPH1, NXPH2, OCIAD1, OGN, OLA1, OLFM1, OLFM3, ONECUT1, ONECUT2, OPCML, OPHN1, OR1D2, OR4X1, OR51B2, OR51E2, OR9Q2, ORC3, OSBP2, OSBPL3, OSBPL5, OSBPL9, OSTF1, OTOF, P2RX7, P4HA2, PACSIN1, PAEP, PAG1, PAH, PALLD, PALM2AKAP2, PAPPA, PAPSS1, PAPSS2, PARD3, PARD6G, PARP1, PAX3, PAX5, PBX1, PC, PCBP3, PCDH7, PCDHB5, PCLO, PCNX1, PCSK2, PCSK5, PCSK9, PCYT1B, PDCD11, PDCD1LG2, PDE10A, PDE1A, PDE3A, PDE4B, PDE4D, PDE5A, PDE9A, PDGFD, PDGFRA, PDIA5, PEBP1, PEBP4, PELO, PEX1, PEX3, PEX5, PGM1, PGR, PHACTR1, PHACTR2, PHF14, PHF2, PHF20L1, PI4K2A, PIAS1, PIAS3, PIGL, PIK3AP1, PIK3C2G, PIK3CG, PIP4K2A, PIP5K1C, PKD1L3, PKD2, PKHD1, PKIB, PKIG, PKNOX2, PKP2, PLCB1, PLCB3, PLCB4, PLCD3, PLCD4, PLCL2, PLEKHB2, PLEKHG2, PLPP3, PLTP, PLXDC1, PLXNA2, PLXNC1, PMM1, PMVK, PNKD, PNN, PNP, POFUT2, POLG, POLR1A, POLR1D, POLR2C, PON1, PON2, POP1, POR, PPEF1, PPFIA1, PPFIA2, PPHLN1, PPID, PPM1L, PPP1R12C, PPP1R8, PPP2R2B, PPP2R2C, PPP2R5D, PPP4R4, PPY, PRDM13, PRDM14, PRDM16, PRDM2, PRDM5, PREX1, PREX2, PRICKLE1, PRKAG1, PRKCA, PRKCB, PRKCE, PRKCH, PRKD1, PRKD3, PRKG1, PRKN, PRKX, PRL, PRLR, PRRX1, PRUNE2, PSAP, PSD3, PSMA3, PTCD3, PTGER3, PTHLH, PTN, PTP4A3, PTPN1, PTPN12, PTPRB, PTPRD, PTPRF, PTPRG, PTPRK, PTPRM, PTPRN2, PTPRT, PYCR1, QTGAL, RAB17, RAB3C, RAB6B, RABEP1, RABGAP1L, RALBP1, RALGPS2, RALYL, RAP1GAP, RAPGEF1, RAPGEF2, RAPGEF4, RAPGEF5, RAPGEFL1, RARB, RASAL2, RASGRP3, RASL12, RASSF6, RB1CC1, RBFOX1, RBL2, RBP4, RCAN2, RCC2, RCVRN, RECK, RELL2, RELN, RET, RETREG2, RFC3, RFFL, RFX2, RFX4, RGL1, RGMA, RGS12, RGS13, RGS7, RGS9, RHAG, RIDA, RIMS1, RIN3, RIT2, RNASEL, RNF144A, RNF144B, RNF150, RNF157, RNF216, RNF220, RNF25, RNF8, RNPS1, ROBO2, ROR1, ROR2, RORA, RORB, RPH3A, RPH3AL, RPL14, RPL35A, RPL36AL, RPRD1B, RPS16, RPS28, RPS4X, RPS6KA2, RPS6KA5, RPTOR, RRM1, RRP1B, RSBN1L, RSL24D1, RSRC1, RTN4, RUFY1, RYBP, RYR2, RYR3, S100B, SAE1, SAFB2, SAG, SAMD4A, SARDH, SASH1, SBF1, SCAMP2, SCARB1, SCG3, SCHIP1, SCIN, SCN3A, SCN8A, SCOC, SDCBP2, SDCCAG8, SDHB, SDK1, SEC11A, SEC14L1, SEC24A, SEC61A2, SEL1L3, SEMA3E, SEMA4B, SEMA4D, SEMA5A, SEMA6A, SENP6, SERPINB1, SERPINB12, SERPINB5, SERPINB8, SERPINB9, SERPINI1, SETDB2, SFXN1, SGCG, SGCZ, SGF29, SGMS1, SGSM2, SH2B2, SH2D3A, SH2D4A, SH3GL2, SH3GL3, SH3RF1, SH3RF3, SHC1, SHC4, SHF, SHTN1, SIGLEC1, SIL1, SIPA1L1, SIPA1L3, SIRPA, SLA, SLA2, SLC12A1, SLC12A6, SLC15A1, SLC1A2, SLC1A3, SLC1A4, SLC22A2, SLC23A3, SLC25A12, SLC34A1, SLC39A14, SLC6A2, SLC6A5, SLC7A7, SLC8A1, SLC8A2, SLC8A3, SLCO1A2, SLCO3A1, SLIT1, SLIT3, SMAD1, SMAD3, SMARCD1, SMYD3, SNCA, SNRPB, SNTG1, SNW1, SNX7, SOHLH2, SORBS1, SORBS2, SORCS1, SORCS3, SORL1, SOX5, SOX6, SP4, SPI1, SPIN1, SPINK1, SPIRE1, SPMAP2, SPOCK1, SPON1, SPRR3, SPRY4, SPTA1, SPTB, SPTBN1, SPTBN4, SPTLC1, SPTLC2, SRD5A1, SREBF2, SRGAP3, SRP54, SRPK1, SSBP2, SSBP3, SSX2IP, ST3GAL3, ST3GAL4, ST6GAL1, ST8SIA3, STAB2, STAC, STAM2, STIM2, STK33, STK36, STK39, STON2, STRN, STT3A, STX12, STX2, STX7, STX8, STXBP4, SUCLG2, SULT2A1, SULT2B1, SULT4A1, SUOX, SUSD1, SV2C, SVEP1, SYK, SYN3, SYNE1, SYNE2, SYNJ2, SYNM, SYNPO2, SYT2, SYTL3, TACC2, TACR1, TAF3, TAF4B, TAF5, TAF7, TAF8, TANC1, TANGO6, TANK, TAOK3, TARS1, TBC1D1, TBC1D15, TBC1D4, TBC1D5, TBCD, TBCE, TBL1XR1, TBX21, TBX3, TBXAS1, TCEA2, TCERG1, TCF4, TCL1B, TCN2, TCOF1, TDP2, TENT5C, TESC, TEX11, TFAP2B, TFCP2, TFCP2L1, TFPT, TG, TGFA, TGFB2, THBS1, THNSL1, THRB, TIAM2, TINAG, TIPARP, TK1, TLE2, TLE4, TMED10, TMEM43, TMEM51, TNFAIP3, TNFAIP6, TNFRSF10A, TNFRSF11B, TNFRSF13B, TNFRSF1A, TNFRSF21, TNFRSF8, TNFSF13B, TNIK, TNIP1, TNIP3, TNNI2, TNR, TNRC6B, TNS1, TNXB, TOM1, TOP1, TOP3A, TP53, TP53BP1, TP63, TP73, TPH2, TPK1, TPO, TPST2, TRAF3, TRAF3IP3, TRAM2, TRDMT1, TRERF1, TRIM24, TRIO, TRIP11, TRIP13, TRIT1, TRPC4, TRPC7, TRPM2, TRPM6, TRPS1, TRPV1, TSLP, TSPAN15, TSR2, TTC12, TTC17, TTPAL, TUSC3, TXNDC5, TXNRD2, U2AF2, UBAC2, UBASH3B, UBB, UBE2D3, UBE3A, UBE4B, UBOX5, UBR5, UBTD1, UGCG, UGT2A1, ULK2, UNC13B, UNC79, UPB1, UPF2, USH1C, USH2A, USP15, USP18, USP22, USP42, USP44, USP48, USP49, USP7, USP8, USP9X, UST, UTP6, UVRAG, VAV1, VAV2, VEPH1, VGLL4, VPREB3, VPS37C, VPS4A, VPS4B, VSNL1, VSTM2L, VSX2, VTI1A, VWA8, WDFY3, WDR4, WDR7, WFS1, WIPF1, WNT5B, WNT7B, WRNIP1, WWC1, WWOX, XAB2, XAF1, XPC, XRCC4, XRCC5, XYLT1, YLPM1, YWHAB, YWHAG, ZBTB16, ZBTB20, ZDHHC16, ZDHHC7, ZEB2, ZFC3H1, ZFHX3, ZFYVE16, ZFYVE28, ZMIZ1, ZMYM6, ZNF142, ZNF143, ZNF232, ZNF239, ZNF263, ZNF276, ZNF287, ZNF354A, ZNF365, ZNF502, ZNF595, ZNF609, ZNF644, ZNF804A, ZNHIT3, ZNRF1, ZNRF3, ZP4
Column: 12263_2014_408_MOESM2_ESM.xlsx-PC1_gee_summ_txt-Unnamed_2
Caption: Significant SNPs associated with Met_PC1. (XLSX 390 kb)

Paper: PMC4169061 (part 2 of 2)
